Source: Rummagene, which extracts columns of genes from supplementary tables. Genes are given as human symbols even where the study used another organism, and not in the table's order.

Genes (2050): TGFBR2, CD7, EGR1, ZNF706, BUD31, RAD21, WDFY2, SEC61G, RHOA, GYPC, OXR1, RASSF2, SELENOK, TMEM14C, SORT1, ATP5PF, LAMTOR2, RPL29, CBL, LIN7A, TIMP1, P2RY13, JDP2, KHDRBS1, TKT, RPS24, LUC7L2, PCM1, SPOPL, IPMK, RSF1, NCOA1, ARFGEF1, SNRPD1, CD24, NAA38, RBIS, NDUFA2, FGR, CDCA7L, ARMH3, H3-3B, BST1, NDUFB7, SNRPB2, KIF5B, OSCAR, GALNT1, SET, UQCRC2, FOSL2, ASAH1, RANBP1, RPL23, EXOC4, IQSEC1, HBA1, GSTK1, PAFAH1B1, AP3S2, POLR2I, HECTD1, PLAAT4, RALGAPA2, DOCK5, JAK1, HLX, ZFAND3, SCAND1, KIAA0319L, RPS27, CTBS, OST4, NSMCE2, R3HDM4, SDF2L1, CAPZA1, RPL10, YWHAZ, RASSF3, LRRK2, ATP5MK, PARP8, LEMD3, SMDT1, S1PR4, STAU1, CYFIP2, CTSZ, HLA-DQB1, DCAF6, SERPINB1, PPP2R5C, GPAT3, CYBA, RB1CC1, XPO6, ERP29, STT3B, OLFM4, RPL34, RPS17, MT-CO1, IDH2, PRDX5, FKBP1A, TM9SF3, PCLAF, USP33, UCP2, RNF38, ERG, RPL6, PPP1R2, OSBPL9, RPL41, GCLM, MLLT10, NT5C3A, PAK1, LSM4, FXYD5, KAT2B, RALY, UGCG, GHITM, R3HDM2, PRDX1, PELI2, UBL5, NLRC4, SLC25A13, BIN3, TRIM33, EPB41, PPP1CC, NDUFB11, NICOL1, TBCB, INPP5D, CMIP, HMGB2, ATP5MC1, SSU72, PDS5A, SAMSN1, TIMP2, XRN1, NOP53, LAMP2, EDEM3, TNRC18, C18orf32, CD48, SMG1, CLASP1, JUND, SUMO2, QTMAN, NDUFB9, IQGAP2, LNPK, RBM33, SH3GLB1, S100A4, ANP32A, PKP4, GSK3B, CFL1, TAF7, SLCO4C1, RPL38, BANF1, SAT1, UBN1, DAD1, ATP5MF, GPI, PGLYRP1, ARL6IP4, DENND1B, RPS27L, ATP8B4, TUT7, RNF181, HERC4, MYO9B, PF4, CARHSP1, INTS6, NLK, SSH2, ACOX1, EVI2B, OGA, ARF5, MAP3K1, FGD4, ZDHHC3, RGS10, NFE2L2, CD177, ITGAM, TIMM8B, EIF4EBP1, RPS6KA1, MMADHC, C19orf38, FRYL, DRAP1, CPNE3, SLC9A8, CMTM6, PPCS, PHF21A, SLC44A2, TSPAN2, HCST, AP1S2, RUNX1, TPI1, PAN3, NLRP12, PPA1, AVL9, MED13L, SERPINA1, SNRK, LIMD2, HLA-C, TAOK3, ALAS2, HCLS1, DPP7, DHRS7, TAGAP, SLC25A5, RPL35A, SRSF7, CD3D, ADNP, EPC1, VNN1, ELOC, LILRB3, LTB, CD2, RCOR3, TSG101, PMF1, TXNDC17, PHKB, MTMR6, LIMK2, KPNA1, FRG1, MT-ATP6, NUP50, RNF111, ZXDC, VAMP8, WDR83OS, TNKS, MBD2, PSAP, PTK2B, GCNT1, TOPBP1, ATP5F1B, ELANE, UBE3A, PJA2, RPL17, NME2, KDM5A, CD47, VTI1A, STAU2, STX11, WDR26, PDAP1, PLCG2, TMCC1, NCF1, SRRM1, NOP10, ST6GALNAC3, CD14, TBXAS1, PPFIA1, NDUFB5, TGFBR1, ATP5PO, AURKAIP1, VPS8, CLC, GPBP1, RIF1, COX7A2, HSPA1A, PIN1, FLI1, CLTC, SH3BP5, ENTPD1, ABI1, RPSA, HSD17B11, YPEL5, SEC14L1, BID, OS9, ARHGEF6, ACSL3, S100A6, GTF3C6, KPNA6, VEPH1, WIPF1, CASP1, RPL24, VPS13B, ARHGAP9, UBE2H, IRAK3, NDUFA11, GLS, JMJD1C, MBD5, SPPL2A, SOD2, MAPRE1, LARP7, RFFL, HAGH, ATP5F1A, B4GALT5, TMEM258, DCTN3, ATP2A3, ABCA13, GIMAP7, CAST, SLC36A4, MON2, CUX1, EIF3L, FKBP8, ARMC8, SERF2, FPR1, TMEM131L, EID1, MRPL54, FAM177A1, RPS6, SLC16A3, OLR1, KBTBD6, MT-ATP8, NLRC5, RPS15, RBM23, LASP1, ACTN1, PPP3R1, RBM47, CIRBP, PARP4, ZMYND8, H4C3, ACAP2, CST3, RAB11FIP1, STX7, KLRB1, RPS2, MICOS13, MTARC1, GOLGA4, RAB3GAP2, EIF2AK2, PPM1B, N4BP1, ELF1, HBP1, PITPNC1, LST1, SERINC3, WDFY3, DUSP6, COX6B1, RAB3D, LCP2, NSA2, PFDN5, GPD2, RPS6KA3, ZNF280D, UQCR10, NCOR1, PPP6C, SAMHD1, CSNK1A1, AGPS, PPP2R2A, BRI3, RAP1B, HDAC4, GNAQ, NDUFB2, PSMD1, ECH1, IL4R, SETD2, KDM6A, KPNA4, PRDM2, CHMP3, SBNO1, MGST3, TRIP12, ETV6, CBLB, GNLY, TSNAX, ZNF106, GLG1, UBAP1, RNF10, CHD4, PARK7, KDM4C, RREB1, TMED5, TAPBP, PNPLA2, SSNA1, UBL3, PA2G4, RYBP, PXK, FNIP1, EIF4E3, NCOA3, STK17B, CDC42SE2, ZFAND6, UROS, SIPA1L1, NUDC, SYTL3, PPT1, CWF19L2, ALOX5AP, CIAO2B, WSB1, NMT1, RPL37A, PNRC1, NOSIP, HSD17B12, CFD, RPL23A, RASSF5, SOS1, HYCC2, PUM1, KIDINS220, AHSP, FRMD4B, ANKRD17, STUB1, SPTLC2, MT-ND4, ARID1B, SGK3, PSMB1, ATAD2B, RPS13, CCDC85B, RBM39, TMEM160, FTL, SLC71A2, NCOA2, CNN2, RPS3, HNRNPLL, RELL1, ARHGAP24, PTEN, CDK17, APAF1, SPIDR, PCNX1, MARCHF7, CUTA, SLC25A6, EIF3G, CDC14A, TMEM183A, CYRIB, GRK2, TMEM87A, ILF2, ID2, IFI27L2, SNX13, CARS2, LRRFIP2, NSD3, SEC61B, CTSD, CAB39, MANBA, KLF2, MAP4K4, TSPO, EIF3K, RPS3A, SRGN, FOXP1, TRA2A, CCDC125, RNASEK, PDS5B, XRCC6, RPL13, TMEM131, FTH1, GATAD2B, RPS7, SUMO3, SNRPE, OTULINL, EIF5B, UGP2, SRPK1, PRTN3, SP100, ARHGEF18, TAB2, ELMO1, PCMTD1, LYZ, HMGN2, TMEM154, RPL22, TNKS2, TFDP2, ATF7IP, TMX4, CTSA, CHTOP, PFDN2, TESC, RFX3, SLC39A11, PTMA, PREX1, KDM2A, MTPN, PAXX, S100A10, EIF3D, MYDGF, COG5, C1QBP, PTBP2, PPP1R12A, COPS6, COPA, HBB, SCLT1, PIP4K2A, SF1, SMG6, BRAF, ERBIN, NFAT5, S100A8, ARID2, GOLPH3, ARID4B, CSNK2B, HLA-DRB1, EML4, PPP3CA, COX14, PACS1, SPN, TMEM71, SOS2, MKLN1, SOD1, SLMAP, BLTP3B, ANXA6, ATP8A1, HIGD2A, SNX6, WASF2, FCAR, HERPUD1, KLF7, SMAD2, RWDD1, NAP1L1, ELOB, AP2S1, SAMD8, PDIA6, CREB1, PSMB7, KCMF1, C12orf57, NDUFB8, CA1, SEPTIN7, FBXO7, DDT, MTDH, SRI, CCT8, PFKFB3, ATRX, UBA52, PRKAA1, RBM26, SSR2, HELZ, PHF3, ZNF33A, MT-CO2, TPP1, XRCC4, RALB, RAPGEF2, CALM1, RBM6, EIF3F, MIER1, S100A11, ARL15, LCP1, CAPZA2, PYGL, MYO1F, CSDE1, MGAT4A, IST1, KIAA0825, KBTBD7, DOCK2, TAOK1, ABHD5, FAM168A, NCOA7, KMT5B, HBA2, ANKRD13D, PIP5K1B, SND1, RPLP1, RPLP2, UBB, ETS1, NFYC, MCU, DICER1, AKAP13, C5AR1, ITGB1, GATAD2A, PSMB2, SFXN5, GAB2, ANKS1A, ATP5MC3, HP, KDM7A, PTPN6, FIS1, PCBP1, JCHAIN, E2F3, ATP6V1E1, EIF6, VCAN, IFI16, ATP2B1, STRN3, ADAM9, SPI1, VIM, SUCO, VAMP3, NUMB, BAX, APEX1, UQCRQ, RILPL2, ATP6V0C, SNX17, HMBS, BTG1, RPS4Y1, KIF1B, RPS21, GPX4, PSPC1, ATP5F1C, HMGA1, USP3, BAZ2B, CUL3, GPBP1L1, CD79B, UBA6, RHOG, XBP1, TGFB1, CHKA, CERS6, UTRN, HK3, PLEKHA2, DNAJB14, TECPR2, FBXL5, CDK19, VCL, SPINT2, IFRD1, SMAP1, MRPL20, VSIR, SMURF2, HNRNPDL, HERC1, MAP3K8, RPL39, RP2, NDUFS7, CCDC12, SKP1, CACUL1, PPP1R12B, NAMPT, TAX1BP1, EIF4A1, ADGRG3, CLEC4D, NHERF1, COX8A, C9orf78, SRSF3, POLR2L, POLR2J, MRPS21, SMIM1, IGF1R, IER3, EEF1B2, PLAUR, FAF1, RABGEF1, EIF3M, ATP5F1D, KLC1, TCN1, PSMC3, RPL9, PPBP, BRWD1, RAD51B, NKG7, RABGAP1L, ITPR2, ARID3A, SYNGR1, CHP1, RPS9, PPP6R3, LRMDA, RAB6A, FOXO1, HEBP2, SNRPD3, RPL3, CELF1, AKAP10, PSMA6, LMBR1, GNAS, PAG1, CD55, CLTCL1, UTY, SMYD3, TBC1D8, NQO2, GCA, RPS28, OSTC, DHRSX, PHACTR2, SNX10, RPL27A, DOP1B, IL18RAP, RPS29, POU2F1, RTN4, ANXA1, CEP170, KLF6, HNRNPR, SELENOS, ARAP2, MT-CO3, EIF4G3, RPA3, STXBP2, RNASEH2C, ARPC3, TCF12, ZC3HAV1, TALDO1, CCT6A, COPS9, PIK3AP1, ATP5F1E, UBR5, MED13, PSMC1, AIF1, CRIP1, LAPTM5, PLBD1, CELF2, SH3KBP1, SSBP1, RPS5, HNRNPA3, CAMKK2, SIGLEC5, ZNF770, CEACAM1, ITCH, LILRA5, PPP2R5A, ORM1, POGZ, H2AJ, ABTB1, PBX3, GZMB, ORAI2, PIP4P2, LSP1, CREBBP, USP47, ATE1, SIVA1, RAB5A, DIAPH1, RNF144B, HDLBP, CREB5, SERP1, FXR1, EDF1, CDKL5, COPB1, DONSON, RNH1, ADISSP, SUB1, DAPK2, MIS18BP1, LY6E, AFF4, KMT2C, ANAPC11, HLA-DPB1, NDUFB3, RPS10, GIGYF2, SLCO3A1, MAPK1, NEDD9, CARD16, SNX29, ZSWIM6, NFKBIA, EIF3J, HERPUD2, MRPS34, SCFD1, ADAM10, UBE2G1, UQCR11, IFITM1, MRPL33, AZIN1, RPL36A, BABAM2, RSL1D1, ZZEF1, AHNAK, PGAM1, RPL10A, CDKN2D, CDKAL1, DPYD, PHPT1, CD302, RPL27, STAT5B, PSMB9, ATRAID, ABHD2, CFLAR, ACTG1, AFF1, RPL30, IL6R, ARPC4, UBE2K, HMGN1, S100A9, AOAH, BNIP3L, RPS19BP1, RNF130, ATP6V1F, DIP2A, NRDC, POLR2F, MMP8, LYPLA1, NHP2, METAP2, MKRN1, STMP1, SPCS2, VAMP2, KDM4B, FUS, PHLPP1, SLA, S100P, DNAJC3, ZFP36, RIOK3, DNAJC7, VASP, STAT1, GALNT7, KDM3B, RRP12, GYG1, AP2B1, MBOAT2, GRK6, SMC4, PBRM1, SMURF1, MS4A6A, GAPVD1, ATP5IF1, PTPN12, AGFG1, ASAP1, GSTP1, TPR, ME2, MCTP1, CCND3, HACD4, GPSM3, PSMA4, SNX27, FGL2, SARNP, ZNF518A, UBE2D3, COX5B, GPAA1, PSME2, SQOR, SLC4A1, TNRC6B, PRDX2, SNRPC, PLSCR1, PHIP, GLIPR1, ATP5MG, CYP4F3, UXT, ARHGAP26, TMSB4X, BRD4, N4BP2L2, ADRM1, FNDC3B, DYNC1I2, H2AZ1, TUFM, ZRANB1, PIAS1, MZT2A, CAP1, MAP1LC3B, MT-ND5, SELENOF, TRMT112, ANKRD28, PLXNC1, SELENOH, C3AR1, RAB5IF, MEGF9, PUM2, MECP2, FKBP5, ANAPC16, RFLNB, TUT4, CTBP2, ATP6V0A1, RAB11A, MYL6, ENSA, LAGE3, CALR, NIN, CD53, DYNC1LI1, UFC1, MAP2K3, SASH3, EIF4A2, LYN, WTAP, U2SURP, MYADM, DIP2B, DENND10, AKIRIN2, B2M, TMBIM4, PSMA3, NDUFAF8, PEAK1, RLF, DUSP1, CPPED1, EIF1AX, ZNF407, RPL7, VAV1, RGS18, DENND1A, RAB18, H3-3A, RGS19, CTNNB1, BLVRB, NSUN5, NDUFB10, HIPK3, NRIP1, ELL2, SLC2A3, ZNF652, MT-ND4L, MT-ND6, NDUFAB1, COMMD6, MAML3, UBE2E1, WWP2, ALPK1, NUCLEOLIN, MGAM, RPL8, RAN, RBPJ, CCNY, RPS18, JAK2, MNDA, MXD1, BCL2A1, FNBP1, FOXN3, CST7, ERGIC3, PIK3CA, COX4I1, CSGALNACT1, TMEM165, WDR70, RNF149, DOK3, ANPEP, FGD3, FRY, OSBPL8, PDE4D, LARP4B, NEMF, PSMA5, SEC63, PLCL2, CDC73, DCAF10, RTN3, DMXL2, POLE4, ARGLU1, SNU13, IVNS1ABP, DDX18, NUP58, WNK1, UBXN4, PFKFB2, MT-CYB, GRB2, GLT1D1, USP34, ACIN1, RERE, SLC37A3, TOR1AIP1, GBE1, YWHAB, KIF13A, STK17A, BOD1L1, JUNB, ANXA11, KIF22, CD46, NCF2, RAP1GAP2, RPL28, SP3, PSMB6, ZEB1, PPP4R2, RNF138, APC, ARB2A, EVL, SRPK2, CHCHD2, AP5B1, VPS37B, GGNBP2, ACTR2, HOOK3, NEK7, NDUFA3, NABP1, DNM2, ANXA3, ACSL1, TMOD3, HECA, HSPE1, CD36, UQCRH, TBC1D5, USP10, TANC2, FBL, LONP2, KLHL2, AP2M1, TUBA1B, AGL, CRLF3, TLE4, ATP5ME, USP15, BNIP2, RAB10, NPTN, SENP6, MRPL27, EEF1D, PCSK7, RNF213, SIK3, CDK14, LSM3, RAD23B, PRP4K, PTAFR, ZBTB7A, NPC2, REPS2, AGTPBP1, MAPK14, RPL19, ACTB, ADD1, RNASE2, ANXA4, AFF2, SLC12A6, RAB31, ARHGAP30, SS18L2, SELENOT, DBI, EEF1A1, ZBTB20, GNB1, MYO1G, PIK3R5, PDXK, CD63, MRPL55, COX5A, RTF1, NCOR2, SNX3, PTPN22, PRKAR1A, RASA1, TUBB4B, SEC31A, RPL4, ERO1A, PPP2R5E, TES, UBAC2, CEACAM8, ZNF516, PRRC2C, PSMA7, DIAPH2, EMP3, KIAA0232, RAB8B, FUBP1, AZI2, CLEC12A, ARHGDIA, TMED2, ARG1, FAM107B, LGALS1, EMB, THOC2, DYRK1A, ZDHHC20, LCOR, MBP, DCXR, TRPS1, MMP9, UBE2R2, WIPF2, IGF2R, PRELID1, STIM1, PDZD8, SLTM, GSTO1, RIN3, SNRPD2, TMEM219, RSU1, PCBP2, TOMM7, HIPK1, CYSTM1, KRAS, SYK, PIBF1, LPP, FBXL20, MPEG1, OGFRL1, PRKAR2A, DNAJC13, GNB2, RAF1, TRPC4AP, FBXO33, NT5C2, LTF, NDUFS8, SSB, NMI, ACTR3, PACSIN2, RPS15A, SDCBP, BTBD9, PIK3CB, KCTD12, ARF1, BSG, PTTG1, LITAF, STK4, CYB5R4, GAS7, CYC1, RPL13A, BOLA3, CHD1, CHMP4A, TRAPPC10, CHST11, CAPZB, ROCK1, RNF145, PPDPF, CPEB4, FNDC3A, CDC42, YPEL3, NDUFS3, JTB, KDM1B, ARRB2, ANKRD44, DGUOK, EEF1G, DNAJC8, MMP24OS, UBE2W, YTHDC1, CORO1C, KANSL1, ST13, NUP98, DLD, GLUL, CCPG1, TIMM13, PDK3, DDX6, XRCC5, SRP54, NR3C1, LENG8, EPDR1, CNOT2, CSGALNACT2, ARL8B, CCNH, CPQ, STK10, EEF2, MAX, FOXN2, LIMS1, NIPBL, PELI1, NUFIP2, SMARCA2, EXOC6, HNRNPD, KTN1, PLEK, NDUFA13, CREBRF, BORCS5, HNRNPUL1, MAP2K1, STX3, UBR1, ASH1L, BICRAL, RBX1, CD99, RNF13, IL1R2, MBNL1, KPNB1, EIF3H, CAPG, PIK3R1, SYNE2, FLOT2, RPS20, SFXN1, THOC7, LCN2, HIP1, GUK1, ISCU, TOP1, HLA-B, IFITM2, PHC3, CSTA, RPS12, GSN, TEX2, LPGAT1, TMED9, TET3, CPD, NDUFS5, UBR4, RPS23, LSM7, ERC1, EIF2S2, RAB27A, MACF1, SPCS1, TENT2, DOCK11, SNX14, FLNA, RSRC1, ELOVL5, PHF20L1, ADGRE5, DGKG, BIN2, FOS, ISG20, LDHA, SEC24B, CD52, KMT2E, CD59, VPS53, STAT3, CKAP4, RC3H1, SMAP2, CSF3R, CERT1, SKAP2, CCNI, VPS54, ZRANB2, GNG2, RPL14, FBXW2, DPYSL2, RAB1A, IPCEF1, JPT1, CKS2, S100A12, QKI, STK38, ZNHIT1, EEIG2, PTPRC, HINT1, SBF2, HNRNPA1, PHC2, FBXO11, VPS13D, COX17, CD164, ZFR, MCEMP1, AP3S1, LBR, PPP2R3C, RCOR1, YBX1, MICOS10, LSM5, ZEB2, MARCHF6, NACA, SPPL3, BIRC6, EPC2, ISG15, RPL5, RAPGEF6, DGKD, GABARAP, LRRFIP1, ZFYVE16, RPL18, IL32, RPS4X, DDX5, CCDC88B, PRUNE2, SVIL, SERINC1, USP4, DYM, MAP2K2, NSD1, CSNK1G1, MAP3K5, RPL35, ELF2, ARHGAP25, RBMS1, MYL12B, TUBB, RPL37, IKZF1, PROK2, TMEM170B, DACH1, VPS26A, ALOX5, ATP6V0E1, GNAI2, SGMS1, CNOT4, SLC11A1, GADD45A, RPS8, POMP, PPP4R3A, TMEM91, ASPH, FAR1, MICU2, ATP6V1G1, WASHC4, PTBP3, ATP5PD, TNPO1, PPM1A, ARK2N, PIKFYVE, FAR2, RACK1, TRAPPC1, ITSN2, CAPRIN1, TLN1, RAB21, ATP5PB, GNG10, NDUFA1, JARID2, GZMA, NBEAL2, ANKRD12, YTHDF3, SLC49A4, PAFAH1B2, CEP350, CLINT1, VPS4B, RSL24D1, CRYBG1, RPL11, MRPL28, EIF5, EP300, MEF2C, HIPK2, OGDH, TMCO1, FBXO34, ADD3, TLK1, LDHB, DYNLL1, NPEPPS, PPP6R2, LAMTOR1, AAK1, USP32, TRAF3IP3, HEATR5B, HLA-A, APP, SSR4, GABARAPL2, SYNJ1, MSL1, NDUFA12, SLK, RTF2, NDUFC1, RGL4, PDCD4, EFHD2, PSME1, CDK13, RICTOR, AKAP9, MYH9, IRAG2, UBE2B, DEFA4, PTMS, TLE5, LGALS3, STAM, EHMT1, SNRPF, DLG1, NFKB1, UVRAG, CALHM6, CNTRL, MPC2, CDADC1, BCAS3, GTF2I, STMN1, PSMB3, CMTM2, MTF1, RPS26, MARK2, ST6GAL1, CRISP3, REX1BD, DNAJC5, NCOA4, ZNF148, RPS11, SRSF5, RPL31, UBE2D1, VNN2, BCL6, PTX3, CEACAM3, IRS2, FIBP, RPL7A, C19orf53, CNPY3, PPP1R21, ETFB, RAB2A, HMGN3, COP1, CLIP1, TMEM59, RASA2, GTF2A2, FYB1, MLF2, NKTR, ANXA2, RB1, ALDOA, CD74, COXFA4, MAP3K2, SELL, ZFC3H1, CACYBP, PSMA1, SRSF2, BAZ1A, NCF4, GTF2F2, DENND3, SLC22A15, CNOT1, IGSF6, POLR3GL, TAPT1, TPM3, YY1, ZNF644, RPS6KA2, WAPL, RNGTT, VSTM1, UBE4B, STAG2, VMP1, TSTD1, AFTPH, ERH, MSRB1, FBXW7, RAB7A, EIF5A, SRSF6, DSTN, TRIR, DOCK8, PPP4R3B, HK1, COX6A1, MPHOSPH8, CCL5, ZYX, HBM, BLTP1, APBB1IP, MDM4, ADSS2, TUBA4A, MTMR3, DYSF, DCP2, FCHSD2, STK38L, ATP11A, QPCT, RPS14, LAPTM4A, SUMO1, SETD5, RIPOR2, VDAC3, BRD10, AP1G1, PCMT1, RTRAF, KIAA0930, ASXL2, PNPLA8, INPP4A, NME4, ARIH1, PPIP5K2, TPM1, DENND5A, SLC25A40, MEF2A, SF3B5, SMARCC1, POLR1D, APMAP, LYAR, RBM8A, BST2, NEDD8, UQCRB, ARPC2, STRN, HSD17B10, NDUFC2, DDX21, SUPT4H1, NR6A1, RPL26, MRPL41, PKN2, TBC1D1, UPP1, GNAI3, QSOX1, PGD, PICALM, SMIM26, MPP7, MSRA, APRT, ANKHD1, SON, CDA, USP9X, GPCPD1, CYLD, PSEN1, TBC1D22A, PDCD10, CA2, EIF1AY, DDX39A, GZMM, SNRPG, NRF1, RPL36AL, ITFG1, SYNE1, BPTF, RNF19A, ATP11B, ACP1, CAMTA1, TACC1, TMSB10, NFAM1, CHIC2, CYTH1, SYAP1, UBE3C, SRP14, XPO1, ANO10, ABRACL, NCKAP1L, MAPKAPK2, NFATC3, TPM4, CDC50A, CEBPD, TANK, RPL18A, TMA7, KRT10, STOM, OXSR1, HNRNPA0, LYST, PDCD6IP, PSTPIP2, RPL12, CR1, RPS16, PSMB8, GLCCI1, ARPC5, ANAPC15, JAZF1, HLA-DPA1, ETF1, CAMP, RPS25, TM9SF2, PTPN1, ZMYM2, SUSD6, RNF216, HSBP1, TRAPPC9, FAM13B, COX7B, BPI, LSM14A, ZNF394, FBXO9, ULK1, SENP2, PLD1, TCP11L2, ZC3H7A, BTBD10, FAU, NFIL3, CSF2RA, RPLP0, GPX1, WDR33, TTC17, RSBN1L, SYF2, MT2A, SVIP, RANBP9, MT-ND2, STX8, PLP2, FAAP20, STOX2, ANKRD11, IL17RA, PHF20, ZNF292, EIF1, STAG1, ARID4A, TNFAIP8, TBL1XR1, VCP, PPP1CB, PIK3CG, VPS13C, PTPRA, CNOT6L, ATXN1, COX6C, SPAG9, SLIRP, CAMKMT, ANTXR2, TMEM14B, CCT4, FBXL17, RPS19, RBMX, RPL32, DENND4A, HLA-DRA, IQGAP1, ZDHHC17, PPP1R18, RPL36, SHOC2, FOXO3, KAT6A, AP3B1, CIB1, RPL15, PTRHD1, SEPTIN2, AMPD3, SORL1, TRAPPC5, PADI4, PTPRJ, NME1, SRSF10, RHOT1, NUP214, PPP4R1, ATP5MJ, RPS27A, BASP1, NDUFA6, ADK, RAP1A, RAC2, PLXDC2, CTSW, UBXN2B, PPP2CA, LRRC8D, RPS6KA5, CD58, PRKCB, TRA2B, YME1L1, COX7C, PIK3CD, MGAT5, NADK, UQCRC1, SMCHD1, TMEM63A, MICU1, ZCCHC7, MARK3, RRAGD, PABPC1, PTPRE, TNFAIP6, WDR1, ADAM17, DDX17, TNFSF13B, RAB3GAP1, EHD1, SHKBP1, TCF25, H2AC6, MRPL23, PPIA, MYO5A, PAM, CMTM7, RESF1, CHPT1, BACH1, UBR2, EPS15, HCK, ZNF638, ATOX1, OGT, PRAM1, MCTP2, TRAF3, PSMD8, CTSG, FKBP2, CALM2, NF1, OSTF1, BTF3, TNPO3, RSBN1, ALKBH7, UROD, ARHGAP15, ANKRD13A, ATG7, USP8, USP25, IFNGR2, LPCAT2, RNF7, CYBB, ANXA7, RAD23A, MRPL51, GADD45GIP1, PDE7A, ANKRD22, MAP3K3, FERMT3, RPL21, STXBP5, METTL26, ECE1, PYURF, SCAF8, RAC1, RNF24, NDUFB1, HM13, GTF3A, GPR160, MRTFA, HBD, VAV3, ARLN, HSP90B1, ACER3, ATP5MC2, GIT2, SMG7, HBG2, EVI5, TRIB1, SPG11, SAP18, PAK2, HIF1A, HSPB1, CPVL, RAB14, RALGPS2, PRDX6, SLC25A39, CHD7, GPATCH8, RBL2, TOP2A, NAV2, CHD2, GSR, TET2, FAM178B, WAC, SUSD3, CPEB2, NDUFS6
Column: 41591_2025_3623_MOESM3_ESM.xlsx-Supplementary_Table5-Unnamed_66

Paper: PMC12176642 (part 8 of 10)
